Source: Rummagene, which extracts columns of genes from supplementary tables. Genes are given as human symbols even where the study used another organism, and not in the table's order.

Genes (7): AGER, CHP1, MAP1A, PGBD1, RYR3, SKIC2, ZNF391
Column: 40478_2020_Article_1008.nxml--Gene
Caption: WES analysis uncovered 667**2**  Profiles of candidate variants segregating in the studied patientsCHP1SKIV2LAGERRYR3ZNF391MAP1APGBD1

Paper: PMC7425070
